Paper: PMC7450478 (part 1 of 2)
Source: Rummagene, which extracts columns of genes from supplementary tables. Genes are given as human symbols even where the study used another organism, and not in the table's order.

Column: aaz2978_Table_S1.xlsx-cortex_neuron_IN-gene
Caption: aaz2978_Table_S1.xlsx
Genes (175): MOB1A, ATOX1, RPL31, PRTN3, NRDC, PLPPR2, TCEAL9, HBM, NCBP3, PLS3, RBFOX2, CBLB, RPS29, APOC1, RPS10, HBB, SMARCA4, ERBB4, ZNF526, ATP5F1E, RPL32, GOLGA4, RPL5, UXT, CTSG, TBR1, AFDN, PLPP5, HSPA1A, WDR31, RPL30, HNRNPL, RACK1, CD81, RAD54L2, DEFA4, LNPK, TIMM10, ANK3, BLVRB, MDK, HNRNPA2B1, SRP9, BEX3, SBSPON, RPL37A, ACKR3, MIGA1, KCNQ2, NUP58, SLF2, RPL10, GPAT4, SRGAP2B, PCNP, RPLP2, MPO, RPL29, RPS12, RPS27, GRK3, RETN, ZNF426, GAD1, TMEM35A, PENK, FTL, NUDT16L1, HBA2, RPL19, ERO1B, CAMK4, PAK5, FCN1, HPF1, EIF4A2, SH3BGRL3, PARP12, U2AF1, RPL13, PPP4R3B, COX20, ARL6IP1, VCAN, RPS18, SOD2, H2AC8, DCX, SPP1, NXPH1, RPL18A, SVBP, RPL27A, UBA52, UTP11, S100A9, AHSP, S100A8, TMSB10, ANKRD36B, RPL34, PLPPR1, NOVA2, TMEM158, VAMP8, ELANE, LRRC28, RPH3A, PNMA1, CLU, TRIR, HIKESHI, EEF1A2, LYZ, PRRC2C, PUM3, RPL36A, MAPT, NDUFV3, MID1IP1, RPL9, NPY, MCRIP1, RPL11, HSPB1, CD38, ATP5ME, SNU13, ACVR2A, KMT5B, RPS15, RBM43, LRRC8B, APOE, SLC6A1, ZNF544, RPS24, ULBP3, ARHGDIB, BORCS7, SSR4, CTSS, METTL26, AIF1, RPL35A, COPS9, RPL41, NAA10, LGALS1, HSPA1B, GAMT, AZU1, NRXN1, H4C3, RPL35, ZNF420, RPL37, SLC25A36, TYROBP, RPL7, HBA1, RTN1, RPS11, CST3, HBG2, HBG1, NOSIP, HBZ, TCF4, RPL36, LZIC, RPS28, RPS19, NAXD, SRGN

Column: aaz2978_Table_S1.xlsx-astro-gene
Caption: aaz2978_Table_S1.xlsx
Genes (558): NTM, DTD1, MAD2L2, AKR7A2, EFHD2, COX6A1, TOLLIP, STMN1, NT5C, MRPS28, PSMA6, RPL22, HMGB1, COMMD6, JUN, SMARCB1, CDC26, RBBP7, IGFBPL1, LIFR, ETFRF1, CIMAP3, EIF3D, PRDX5, MAB21L2, EIF3G, TNFRSF21, MYL12A, CYP26B1, TMEM126A, PLPP3, YWHAE, GPX1, SPCS1, PSMB3, EIF1, ANAPC11, ID3, PARK7, ACTR1A, JPT1, HDHD5, BLOC1S2, SLC7A11, GHITM, ID2, RPS16, ATP5MC2, MYL6, EMC4, ETV4, SON, PPIA, PRMT1, MEST, BANF1, DDX17, FOS, ENPP2, FDFT1, ZMAT1, SNRPE, MRPL14, ACOT7, CPE, RPL30, RPL7, BMPR1B, YTHDC1, GATD3, STMN4, PAIP1, MAB21L3, CHCHD2, CAPZA2, RSU1, PSMA5, CHMP2A, C1QBP, RASA3, UBC, IDH3B, APEH, COA8, RPL6, SPMIP6, TRAF4, EIF3H, GNG7, RPS9, PABPC1, JUNB, TUBA1A, NDUFB10, TXN, ADAM9, U2AF1, B2M, BEX3, TCEAL5, SCP2, TMSB15A, RPL27A, RPS6, ERG28, CMC2, TUFM, MAP3K19, DCTPP1, CD320, CKS2, CNTNAP2, AZIN1, SNX3, SRSF7, KDELR1, YWHAQ, MRPS7, ARL6IP6, HOPX, AKAP9, COA3, ARPC5, RPL24, MRPL33, PSMB7, ATP5F1B, RTN3, RAB6A, EIF3F, TUBA1B, RAD23A, AHCYL1, GET3, DBI, GADD45B, PLK2, OAZ1, SARNP, FAM241B, ARPC3, MPPED2, PSMA1, BRK1, RPL18, SLC25A5, SUB1, ATP1B3, TMEM9B, PSMD11, ANP32A, PPIB, COMT, TPPP3, RPL8, ZNF22, POLR2F, PLPPR2, FASN, RPS27L, HSPA1B, EBP, RGS20, RPL5, SPAG17, AKR1B1, INTU, MYT1L, ENO1, SIX3, HBG2, ARHGAP5, AAMP, ATF4, DGUOK, CALCRL, SKP1, CYCS, EMP2, TMSB4X, ELOB, TSC22D4, EFTUD2, GNG3, SSR4, SF3B6, ALDOA, CCT7, S100A16, BID, RHOA, RPS4X, CMC1, RPL36, MRPL28, SESN3, TOMM5, PDCD6, BCL2L1, SNRPF, RPL4, SEC61G, RFX3, PAIP2, CREB3, RPS3, S1PR1, HEY1, RFXANK, RPL13, EEF1A1, RAF1, CD63, IGFBP2, DHCR7, NR4A1, ETNPPL, FTH1, NCBP2, CCDC146, RPL27, GFAP, APOE, RPS25, NHP2, PTP4A1, CARHSP1, OST4, ATP5MC3, CNP, RPL23A, RACK1, KRT19, LDHA, LRRIQ1, ANXA5, RSPH1, RPL41, KCNQ2, HNRNPC, MCUR1, RPL15, OAZ2, LEPR, CUEDC2, NSG2, LITAF, PEPD, WDR1, PET100, SMS, SNX5, SET, BCHE, CNN3, DDAH2, SFRP2, CFAP90, GABRG1, MT2A, RAB11A, RPL37, DRAP1, MVD, LDHB, HDAC2, PTCH1, RPS3A, RPSA, RPL19, KCNE5, HLA-C, SERPINH1, MCM7, LGALS3, CCL5, SSR2, QKI, NTRK2, CKS1B, ETV5, IL1B, CRB1, ATOX1, RGS1, ATP5F1A, TMEM106C, COXFA4, MTCH2, RCN1, RPL13A, PAFAH1B3, HNRNPA1, TMEM47, FABP5, ARHGDIA, HBA2, ARAP1, ATP5PD, ZFP36, TIMM13, RAB9A, FDPS, NDUFS5, RPL9, STRAP, SUMO2, ID1, PRSS23, PRDX2, ZNF32, RTL8C, ACAT2, ATP5F1E, HAPLN1, FOLR2, SLC25A4, KCNIP1, FXYD6, DAD1, FABP7, CD151, ADISSP, NDUFB8, RHEB, PLIN2, RPS18, GABARAPL2, CAP2, AKR1A1, SDCBP, RPS19, PSMC4, VBP1, PGD, MYL12B, DRC11, RPS27A, BCL11A, RPL12, RPL14, MACROH2A2, CCL2, KLF6, TUBB3, KCNN2, RPL35, SEC13, TUBB2A, IDI1, RPS14, VKORC1, NUDT1, BLTP1, SSNA1, CD83, SUMO1, PGK1, NDUFB3, NEFM, KDELR2, BTF3, RPLP1, SEZ6L, NPM1, RPL39, TKT, IL1RAP, CEP126, DIABLO, ILF2, TIMCC, RPL18A, CLNS1A, UCHL1, PFN1, MEIS1, ITGB4, ZBBX, PEBP1, HBA1, MGST3, CCDC184, YBX1, PHLDA1, RBM3, MACF1, ATP5PO, CFL1, ACTG1, BMERB1, CFAP276, HLA-A, HSD17B6, TUBB2B, HSDL1, NTSR2, HLA-B, DDOST, NT5C3B, CHID1, SRP9, PNISR, VIM, RAB5C, MAP1LC3A, RPL10, PFKM, UBE2N, PAXX, NSFL1C, PRDX6, CCL4, LUC7L3, DST, FBLN2, RHOC, TNRC6B, SCAMP4, TPM2, TPM4, RPS5, CD9, GAPDH, CCL3, VDAC1, UQCRFS1, TCP1, ATP1A2, CPXM1, SMIM29, SLC1A2, DPPA4, NRSN2, ENSA, AP2M1, GPX4, NEBL, TMSB15B, THOC3, PSRC1, PDIA3, RPL17, TUBB, LGMN, GSTM2, ALPL, BZW2, MLLT11, HINT1, EEF1G, PLEKHJ1, PLPBP, SCG3, DPY30, HOXB2, PGAM1, RPL29, RPL26, NUBP2, VWA3A, GSTP1, RBX1, FEZ1, NACA, RPLP0, MT1E, MAPRE1, PFKP, MRPS14, FAU, OCIAD2, RPL3, DUSP1, RPS15A, KLHDC3, HBG1, DRC1, TSPAN13, CFAP126, RND1, ARF1, RPL7A, RPS7, FKBP8, STMN2, ZIC2, SPARCL1, CXCL8, GJA1, SDHD, ZBTB20, CNN2, CLIC1, MLF2, CCDC124, TPI1, RPS12, SPP1, ACTB, PEX19, HMGN1, PCDH9, CCT6A, PSMD8, RAN, MYBPC1, NDUFB11, MCRIP1, RPL32, EGR1, CRABP1, NDUFV1, LPAR2, GJB6, NME1, RPL10A, SOX2, CNBP, RPGR, CCDC170, NUTF2, PFDN2, LSM4, SMIM19, SNRPD2, MARCKSL1, ECHS1, EIF3L, CCDC167, RPL11, AIF1L, LRRC41, EEF1B2, ECH1, THY1, MT3, TOMM22, TMEM50A, GNPTG, CDK4, LGALS1, TMEM14A, TMSB10, CAMKK2, KGD4, IER2, RPL38, SLC35B2, GEMIN2, NDUFS4, UQCRC2, CLU, DBN1, LSS, GAP43, ELOC, HNRNPH3

Column: aaz2978_Table_S1.xlsx-oligo-gene
Caption: aaz2978_Table_S1.xlsx
Genes (796): SFT2D1, GPR155, RAD51, RPLP2, FAM111A, PRIM1, SERINC5, NFIX, PEDS1, EEF1G, CNTN1, TUBA1A, YIPF6, SLC2A6, SHISA2, SORD, MNS1, KCNE5, ZNF516, CLN8, S100A1, ATP1A2, RND2, MYBL2, HMGCR, PEBP1, CCDC150, BCAS1, RICTOR, PGM3, CCDC80, PDPN, PIMREG, FYN, CADPS, TOP2A, EBP, CILK1, MVD, BDH2, KANK1, NCAPG2, ZDHHC9, C21orf58, PDGFA, UCHL1, ANKRD40, SLC22A15, TMSB4X, PRKAR1B, RPL3, RAPGEF1, PDE3B, MELK, CNP, RSRP1, GGH, PPFIBP1, ATAD2, TIMELESS, CENPK, SNX1, RASGEF1B, SHKBP1, SPRY1, RNF13, RFC5, STRN, PLS3, HTATIP2, SNTG1, ADAMTS4, BRINP1, PAPSS1, DLG1, LRRK2, MGME1, LHFPL3, FAM181A, CISD3, ST3GAL6, DDIAS, NDUFAB1, TM7SF3, EMX2, ORC1, TMEM179B, RARRES2, HOPX, SKA1, RTKN2, TNS3, XRCC3, GIPC1, MCM6, ZNF608, CENPE, DNMT1, PTTG1, KANK2, APLP1, GAS1, CNTNAP5, CKB, ELF1, OIP5, KIF20A, EXTL1, SGK1, AGPS, RBP1, NUP107, GNG5, CYB5R2, PLK1, RAB33A, LRR1, KIF11, CDCA2, FANCG, GRHL1, MIS18BP1, TCHP, SCG5, ORC6, KIF21A, RBL1, ACTB, CHAF1B, ZNF365, CCNB2, ZDHHC12, DEK, DPYSL2, MAGEH1, NICOL1, SAE1, TROAP, PHACTR3, SIRT2, CKAP2L, RDH11, GLTP, PLK4, CHEK2, GLRA3, RNF122, MMAB, RPL10, ATP6V0A1, MAP4K4, CRCP, TMEM151A, DNAAF9, CKS1B, GINS2, SCAMP4, SULF2, TUBB6, HID1, POLD1, CENPL, AKIRIN2, MTCL2, RPS11, PLOD3, LIMD1, SCG3, HMGCS1, CHAMP1, NUP85, MOB3B, KIF15, DTD2, MPHOSPH9, RHOJ, MND1, COL9A2, EPHB1, PHYHIPL, DONSON, TPX2, SH3RF3, RPS14, SCD, PPP1R12B, KNL1, AMOTL2, MCM7, CDC45, LGALS1, SEMA4D, MAPK1IP1L, HIPK2, TPPP3, FADS1, TMEM108, ANGPTL2, RPS27A, ATP6V0A2, NEMP1, RPA3, NASP, SPSB1, C12orf76, RAD51AP1, COL9A1, RNASEH2A, KPNA2, SEMA3D, RDX, HMGN1, TFEB, NCAPH, TJAP1, LGALS3, FIBIN, TMEM235, STMN1, FAM111B, SLPI, PLP1, DLGAP5, PTGDS, ANP32E, LMTK1, CCDC34, TRIM62, G6PC3, PLTP, NCAPD3, CADM2, URM1, PBK, DHCR24, SLC31A2, LHX2, TALDO1, CDCA3, TRIP13, BICD2, KIF22, CFAP410, CYLD, BACE1, SPMIP4, PRKCZ, ADAM33, NTNG1, SETD9, SNX18, TMEFF2, HMGB1, SMC2, GAL3ST1, SEMA5B, FXYD6, ELOVL1, TMEM63A, TMOD1, MCM4, BEST1, GNB4, ICOSLG, KIF23, ANP32B, PHLDA1, KIF18B, H2AZ1, DDX39A, PAQR6, CENPU, RGR, MITF, SYNGR2, FRMD5, TGIF1, MANEA, CDR2L, NOL4L, DHCR7, TSPAN15, CDK1, PHF19, NFE2L2, CDT1, THY1, ZNHIT1, POLA2, ELP6, SLC1A3, BARD1, KNTC1, STX4, CEP85, REEP3, PCBP4, ENPP6, ABHD17B, BPNT2, SGTA, SNRPB, PFN2, BCHE, SLC7A3, FAM13C, GNG3, RACGAP1, TNS1, PCDH15, ARX, SMOC1, SERPINE2, CDCA5, TERF2IP, ETV4, TSC22D4, TECR, CD63, TMEM163, SPAG5, SCN1A, TNC, TNFRSF21, ATE1, POLR3H, CDC20, CDC25C, STAMBP, TXNDC11, OSBPL1A, SLAIN1, CDH8, FABP7, PSRC1, EZH2, TMEM106C, E2F3, LMF1, UBE2T, RNF144A, SHTN1, DBI, PADI2, PLD6, ST3GAL5, RHEB, ZFAND5, DOCK6, EDNRB, DEPDC1B, RFC4, CENPM, CPM, ARHGAP11A, FOXM1, RPS23, NXPH1, CENPF, KIF2C, WIPF1, CENPN, DYNLL1, ZCCHC17, PDE4B, FNTA, CADM1, DLX1, HSPB1, C5orf15, APOD, CHEK1, PAQR4, MAG, GOLIM4, PKP4, SCRG1, MSMO1, ACAT2, MBP, NCOA7, RAD54L, MCM10, CFAP20, NDUFB2, POLB, PPP1R16B, EXO1, HMGB2, HSD17B12, RTN4, MAP2, APOLD1, TLK1, SELENOW, KLHL21, PRICKLE1, NUDT1, CDKN3, PIP4K2A, SGK2, EGLN3, GRINA, ACTG1, ENPP4, GSN, SNAP25, SLC25A5, MXD3, B3GNT7, NEDD1, SLC1A1, PLEKHH2, MCM5, PCNA, GAP43, ZBTB20, GATM, FANCA, NAPEPLD, PSEN1, VSTM2B, ENKUR, RPS19, NEK2, ASPM, PBXIP1, EME1, KLK6, ARHGAP5, ECT2, ANKRD44, ANLN, THEMIS2, FANCI, RFC3, SHROOM4, ZWINT, UGT8, PLPP1, TMCC2, SPRING1, RNF125, BRCA2, EPN2, CLDN11, EEF1A1, GNAI1, PLLP, COX14, CASK, MVK, OSBP2, AOPEP, EGFR, TNR, SPNS2, FAM222A, CARNS1, LSM4, DYNC2I2, ESCO2, GINS4, SAT1, UGDH, TMEM132B, ZGRF1, TMCC3, SLC35F1, CCNB1, TPCN2, RPS3A, BIN1, YPEL2, HIRIP3, FRMD4B, VIM, DUSP7, VRK1, MAP6D1, LRRC4C, HELLS, WDR62, GPM6A, CIP2A, CKAP2, E2F2, DHFR, ARL4A, UBE2C, FA2H, RRM1, SMARCA4, ATP6V0E2, ARHGEF7, KDM4C, MAP1A, LGALS3BP, CDCA8, SCN2A, DUT, WDR76, APCDD1, WASF1, NHERF1, PRDX1, ARFGEF3, CRB1, USP1, PDGFRA, ATP6V0B, CDK18, AURKB, SGO2, SEMA5A, NFASC, ADGRV1, ABHD3, PCDH11X, C21orf91, BMP8A, KIF14, RAP2A, SYNE2, RTN3, BEX1, GALNT13, IGSF11, ACAN, NDRG3, DTYMK, PLAT, CST3, RPL7, RPS27, POC1A, ADCK2, ZNF611, PLCB1, EXOSC8, TCF19, S100A16, MOG, KIF4A, TK1, HAS2, NSG2, EPB41L2, MYO5A, SOX10, SLC7A14, IGF2BP2, SKA3, SPDL1, CAPN3, CHST15, HPS5, CCNE2, ERBB3, TMEM59, RPL27A, F3, CCNA2, SRI, CDCA4, PARP1, SBDS, DSTN, IDH2, TAOK3, GNG11, PRR11, PDLIM1, IDI1, CMTM5, CHADL, PKM, TUBA1B, ATP1B1, RRBP1, SGO1, SOX8, ASF1B, CA10, PIGM, APPL2, PARP2, SLC12A2, BUB1B, PKMYT1, PRC1, GRIA2, PCDH7, PTPRO, TRIM2, NOMO1, FLCN, CSPG4, C5orf34, PMP2, CDC6, LSAMP, PLEKHA1, VWA1, TMSB15A, PHLDB1, TRIB2, KCNS3, HMGN2, PDLIM5, PRDX3, CSRP1, MVB12B, LCORL, NOVA1, ITPR2, DEPTOR, GMNN, COL20A1, TMPO, CENPH, SH3GL3, KRCC1, SASH1, PCLAF, OLIG1, CCND1, ACLY, AIF1L, EMC7, BMP4, GNG12, PLD1, GINS3, RTKN, SLF1, ATCAY, B2M, DEPDC1, TUBB4A, MCM3, UHRF1, POLQ, SHISA4, NUF2, RCC1, ZNF488, RAN, H2AC17, FSCN1, SLC24A2, TCTA, TF, DSN1, DIAPH3, CENPQ, NCAPD2, PON2, POLD3, FBXO5, ABCA2, S100A13, EEIG1, PDE6B, DTL, RFC2, EPHX1, ADGRE5, GRIN2A, KLRC2, PLPP2, ECHS1, NUSAP1, PPP1R14A, SPC25, GTSE1, CYP51A1, FIS1, E2F7, CMC2, MOXD1, TMEM59L, TUBB4B, RPL5, CABYR, SHCBP1, GPD1, BUB1, PLXNB3, FANCD2, MKI67, MGMT, FRMD4A, ZKSCAN1, CDK2, SCARB2, SPC24, MCM2, ACYP1, C1orf122, TNS2, LHPP, PLEKHG1, PTPN11, MYLK, TIMP2, KIF20B, MYRF, CPAP, BRCA1, XRCC2, LIMS2, H4C3, SYNDIG1, SELENOT, NDC80, TOP3A, FOXG1, CDCA7, COMMD4, TUBB, ST18, SMAD2, MARCKSL1, RAD18, ATAD5, BCAR1, PLPPR1, MAD2L1, PIPOX, SEMA6D, FEN1, MAP4K5, SCARB1, TTK, ZEB2, KIFC1, VXN, CENPW, KCND2, ARID1A, DENND5A, CERCAM, CCSER2, C10orf90, S100B, TMTC4, TMEM125, DPP6, HJURP, SLC44A1, UBR7, BTBD17, RFC1, SLCO1C1, TCF7L2, TECPR2, EVI2A, MT3, ZWILCH, MDK, MLC1, SMC4, CEP152, MPZL1, PGRMC1, RRM2, PTPN1, CLSPN, PCDH11Y, PACC1, FDFT1, PCYT2, LIG1, LSS, GINS1, NCALD, NCAPG, SACK1D, FDPS, DNA2, KLRC3, H2AX, CKS2, FIP1L1, LUZP2, BIRC5, CCDC144A, BMPER, GPR62, RPS6, DNAJC9, GPR17, TMEM205, DYRK1B, TACC3

Column: aaz2978_Table_S1.xlsx-neuron_pons_cortex-gene
Caption: aaz2978_Table_S1.xlsx
Genes (1873): ATP1B1, NCALD, INA, HBA1, SAMD5, WIZ, HOPX, ALCAM, TDG, RPL22L1, ST3GAL1, HYCC1, ARL16, HACL2, EIF3E, SEMA3A, ZNF423, HMGN2, CBLN1, RPL35A, VPS9D1, SORL1, CSRP1, EMX1, NPR3, CNBP, EIF2AK2, TP53I3, AADAT, EIF4EBP1, RIMS2, FADS1, PDE1B, RPL9, PTPRO, ELP4, TM2D3, HACD3, FBXO44, PPP1R1B, HNRNPDL, ZNF771, SPATC1L, LPIN1, IRX1, LIN7C, BCL11A, SERTAD2, ZIC1, KCTD6, NOP53, EXOC4, STARD10, FAU, CD151, ARX, PTTG1, LDHA, WWC1, LRRC3B, HBB, OAT, RPS12, LASP1NB, C15orf61, SRRM4, PHF21B, DR1, ARF4, BAIAP3, DDR1, GJC1, ATP1B3, ELN, RIPOR2, FRY, MSRA, ARHGEF2, ST6GALNAC3, RPL11, MEIS2, YIPF6, RAB6B, STON2, GSDME, CALB1, SV2A, KLF12, DYNC1H1, TSTD1, RNF20, TELO2, ITM2A, KIF22, CBY1, SVBP, PPFIBP1, RPL7A, DLGAP1, SERINC1, MICALL2, FHL1, SATB2, NETO1, TSPOAP1, NDUFB2, ARMCX1, SGCD, XPR1, ATP2B1, COA1, PRADC1, AKR1C1, JADE1, SRGN, FLOT2, MKKS, H1-2, GABBR2, JAM3, RPL30, IFI6, ISLR2, DZIP3, BCAP29, LRP8, ADCYAP1, NEUROD6, NRCAM, INAFM1, ZC2HC1A, SEMA6C, IGF2BP1, SH3BGRL, CARMIL1, FOXG1, SSTR2, PNRC1, TMEM175, SMARCA5, SPC25, CHGA, RTN4, TOP1, GCNT2, CLSTN3, RPL36A, ERC2, MTX2, DST, PEMT, RPL22, LHFPL4, SEZ6L, SYT5, ARHGEF4, COMT, NR2F2, LDAF1, NME4, KCNA3, CCL2, DYNC2H1, CD99L2, CDC42EP3, TLE1, PGAP1, NES, RPS3A, TSPAN13, CEP15, MAGED2, ACLY, LDB2, EIF1B, VSTM2A, THSD7B, SGIP1, RAD54L2, FBLN1, ST8SIA4, DGCR8, RPL8, FGF12, KCNN3, PROX1, XXYLT1, CENPH, PCLAF, NNAT, CERK, CXADR, MTCH1, FRMD4B, SMS, LIMD2, AFF1, AK4, MMS22L, ARMCX2, HIF3A, SYT6, MSN, XBP1, ATP5MC2, H4C3, SLC37A3, CYP26B1, PRKAR1B, H2AC8, ENO2, KRT19, TMEM123, SPARCL1, PXYLP1, PABPC4, AP1S2, ULK3, PBK, RPL27A, FBLL1, MIGA1, SLC24A2, MTCL1, G3BP2, CYTH1, ZFP36L1, KLHDC9, AACS, RPL37, ALDH18A1, TUBB2B, ATAT1, AFDN, FTL, OPTN, DNAAF2, BLOC1S2, GRIA4, GREB1, DOP1B, NLN, CSRP2, PNCK, SEL1L3, RXYLT1, STK11IP, RASGEF1B, RPL29, CXXC5, RAB28, STRADB, ZCCHC18, TMEM107, RPLP0, ARHGDIB, QKI, PHACTR3, ZDHHC11, ABHD16A, GOLGA7B, CACNA2D1, PPP1CC, C1QC, SSBP2, STMN4, TIMM17B, UGP2, RASSF2, GMNN, LTBP3, RPN1, ADGRB3, DHFR, SETBP1, CHRNA7, DPP6, PALMD, GABARAPL1, PCBP4, NFIX, UBA52, FCER1G, SEC23A, TUBA1A, PRSS23, KIF5A, FBXO9, CKS2, LCORL, STK17A, SHTN1, DOCK4, FOXN3, RGS2, C1QTNF4, IGF2BP3, IFT88, JTB, HAUS7, PTRHD1, RIC3, UPP1, MFAP2, SPIRE1, CYP51A1, HELLS, OLA1, PCDH9, ATP6AP2, HOXB2, PTPRZ1, UBL7, PRDX1, TUBB4A, POLE4, DCLK1, RPS6, CIAO2B, PSENEN, CASP6, FAM174A, RPL31, UBL4A, CUL1, NUDT14, NSG2, HIP1, ZNF436, LRRTM2, TMEM178A, SNRPB, CTBP2, SSR4, FNDC5, TCF12, MLLT3, GRIK2, CACNA1E, RPS27A, SAXO6, MYL12A, DNALI1, TEX30, ARMCX4, S100B, SPRYD3, ID1, ALDOC, LMO4, PSD2, PTPRD, RAB1A, TAGLN3, FAM184A, PPP2R1B, NONO, ATL1, CCL4, SCG2, ACAT1, EPB41, DMTN, ABTB2, TUSC3, HMGB2, COMMD9, MVK, SMIM17, SLC44A5, CC2D2A, ST7, PTPRN2, PIK3R3, C1orf21, BRINP1, MAP1A, SEZ6, CNTNAP2, CELSR1, NAV2, HIPK2, ACADM, BARHL1, CNTN1, PLEKHB2, PCMT1, ACTL6B, CBLN4, TFDP2, EGR1, NAPB, MCM2, SYNDIG1, DUT, NRXN3, RNF8, NGEF, BPGM, GAMT, RAPGEF6, MRPL41, FAXC, GOLGA8A, PLEC, EXOSC8, GPD1L, CERS6, CLOCK, RBMX, CD320, SMC4, ELOVL5, RACK1, LRRIQ1, QDPR, RPS11, EFNA5, TSEN34, ECHS1, IFT57, PLXNA4, SLC25A25, LYRM1, CERS4, SNCB, RPL26, TMEM108, KCNMB2, RPL4, MAGI1, ELAPOR1, GFPT2, MFSD1, FLAD1, RPL23, MAP2K3, TXN, SMYD3, DCC, ADAM22, FAM13C, MATCAP1, LRRC61, TUBE1, HBG2, RNF157, CST3, CNTN2, EFNA2, HIVEP2, TMPO, NUSAP1, TSHZ2, ARHGAP12, CHD3, CNOT2, GABRB1, ANP32B, RDH11, DACH1, PDE4DIP, TMEM91, RALGDS, HYCC2, PRNP, ELMO1, MAN2A2, KCTD15, MRPL23, RRM2, CRYM, MAP6, ST8SIA3, HSD17B4, MKRN3, ZNF521, GAREM1, PAPSS1, CITED2, HNRNPAB, SLC35B2, RTN1, RNASE1, NAXD, SV2B, MRPL15, ONECUT2, PDCD4, RAB12, SPIDR, DMTF1, RPS25, CENPV, DYNC1I1, TRIM36, SNAP91, EDNRB, BAIAP2, DNAJC3, RABGAP1L, QTMAN, SNX11, IVNS1ABP, TM9SF2, ASCL1, CD63, LEMD1, MCM7, RNF144A, ODC1, VAT1, DNAJC4, DNAJB9, CDH8, CEP164, ADGRB2, ARF5, HIVEP1, NENF, NSG1, STK36, TRMT9B, ATP2C1, INTS13, SPTB, MPHOSPH10, RBMS1, C3orf70, CCDC146, EOMES, ZNF300, EEPD1, RNF175, DOLPP1, CA12, MYT1L, LMF1, PTN, CHL1, HOXB5, BTBD3, RIC8B, SLC25A22, AUTS2, CKB, CYLD, TNC, ERBB4, SMPD3, CDK14, MCCC2, FCGRT, RTL8B, ATP1A1, JMJD1C, ID2, CEP85L, SCN2A, CAMLG, LPCAT1, H2BC5, IDI1, RPL5, H2AX, KCTD7, SLA, GGH, FNBP1L, SLC17A6, SIRAL2, PDLIM7, TMCC1, ARL4D, IVD, PSMD14, UNC13A, SPATA13, TPBG, BORCS8, SHF, TDRP, PLD3, AIF1L, PHC2, MAML3, NEURL1, TRIM9, PRXL2A, DEPP1, NTRK2, PDZRN3, GPR153, PPM1E, HEY1, LSM5, ATP6V0E2, CKS1B, LZTS1, NOVA1, PBX3, EMP2, PEX13, SMARCD3, DCAF5, CDKN1C, SLITRK1, APOC1, KLHL25, GSTO1, EPB41L4A, AFAP1, LITAF, SPG11, MED21, LRRN1, PDIA2, B3GALT2, CHRDL1, CORO2B, TRIM37, UBXN1, RUNDC3B, ZNF426, PLXNA2, LAPTM4A, ADCY6, WSB2, MSMO1, ACVR2B, CNTNAP5, C1GALT1, VSIG4, CAMK2D, PDIA3, ANXA5, NSMCE4A, TBC1D9B, CACHD1, LGMN, KAZN, RBFOX1, DPF3, STRIP1, UBQLN2, SPECC1, MAB21L2, KIF5C, FJX1, PPP2R2B, CTSL, SHISA2, RPS9, RPS15, MT1F, SNX14, RPS13, RNASEH2A, TMEM132B, LPCAT4, LNPK, SOX8, XYLT1, PQBP1, TMEM25, PDIA4, RPS27L, MDGA1, CABYR, TMEM177, TRIM28, SYT13, ARMCX3, SEMA4A, CHCHD7, GPRASP1, SEMA3C, RIDA, APP, AKR1C2, MGST3, MAPT, RPS20, PARP8, ABRACL, SPATS2, PAQR3, VRK1, THRA, RSL1D1, PDE1A, DPYSL4, SULT4A1, OSBPL1A, DENND6B, RPL23A, CDON, FAM13B, OSBPL5, CRTAC1, FRMD4A, HUNK, LGALS1, CCSAP, ACOT7, RPS28, PAX6, UBE2D4, COXFA4, PLK2, CENPF, RAP1GDS1, ST6GALNAC5, SFRP1, SMARCA2, ABCA5, KIAA1549, FABP5, KHDRBS1, FMNL3, AKIRIN2, SGCE, CNIH1, KLHL1, SUN1, RPL13A, GRK3, BACH2, NEUROG2, ZFP36, KBTBD11, NPY1R, ELAVL2, SNTG1, HIRIP3, CA14, SLC35G2, NBN, HAGH, USP3, IFT122, PRDX6, SIPA1L2, CDH4, MVD, TSPYL4, EIF3D, RPL13, TRIM67, CYYR1, GRIN3A, KLHL35, RPL12, UBE2T, ARL4C, TSHZ1, GLI3, CBX1, ATAD2, GDPD5, COA8, PCDH7, POLE, RPS2, RPL39, ABCA3, TMEM158, BCL7A, ADI1, ARHGEF10L, LRFN5, TMEFF2, KPNA2, SERBP1, RPS18, LRATD1, NOL4, DOCK3, RIMS1, GUCY1A1, OAZ2, ASL, AASS, TENM2, RND3, MYO6, PLXNB1, ROBO3, VSTM2L, CACNG8, FERMT2, DNAJC24, FAT4, NHLH1, CFL2, SFI1, MBP, MALSU1, EFNB2, FAM227A, ADGRL3, RAB3IP, NAGK, SLC4A3, DIXDC1, NRN1, HIPK1, RPS6KC1, FAR1, SRGAP2, H1-10, DERL1, CDC20, TCEAL2, ACAA2, GOLPH3, CHGB, SLC17A7, PRDX5, NKAIN3, EPB41L2, PATJ, RGMA, ZFAND6, DTNBP1, TMEM43, TRIR, PDGFC, EIF4B, CD24, ZNF503, HBG1, CREB5, SRI, HMGA1, RPL18A, STXBP5L, NMNAT2, CCSER2, LRBA, GADD45G, DPYSL3, KCNQ3, MN1, CC2D1A, ITGB8, VPS26B, ARL8B, HNRNPA1, HOXD3, HBA2, PAFAH1B3, ATP13A2, SSX2IP, IRX2, UCHL1, ZMAT4, CCNB1, FAM217B, CBFA2T2, NCOA7, RASA4, HDAC9, HDGFL3, DDX31, FGFR1, PRKG2, CTNNBIP1, TWF1, DNAJC6, ACYP2, CD83, TSC22D1, ZNF536, RAB5C, SCN3B, RPLP2, KCNN2, SORD, ZMIZ1, TNRC6C, TNFRSF21, C1QB, MAP1LC3A, KITLG, DYNLT3, CPEB2, PLCB4, SORBS2, RGS1, SMIM13, CRIM1, SNN, HDAC5, RTL8A, RPS19, GINS2, LZTS3, FAM171A1, SYP, SSR2, ACTR3B, CCND2, HSD17B12, KIT, NR2C1, RGMB, TPI1, NDUFB11, TMEM163, BCAN, MORF4L2, NKAIN4, PTGR3, TMEM44, CDC7, ZSCAN9, CADM3, HMGB3, MAPK10, SLC16A14, FLNC, SOX11, SLC22A23, TSPO, AKAP1, APOL4, AKT2, THSD7A, SASH1, SLIT2, NMRAL1, WDR11, SLC44A1, SLC9D1, AIRIM, RPS27, TLE2, CRYAB, EZR, CDKN2D, SMIM20, RAD50, ACTN1, LSAMP, RPS8, NRP1, IFNGR1, EPHA5, TP53RK, SYNE2, BCL2L1, COQ9, CHST1, RPS4X, LMNA, ECPAS, RAB5A, RGS17, SERINC2, NEUROD1, BCL11B, APBA2, NGRN, PXK, EGFR, SPIN3, RGS11, KCNJ6, ALG2, CSAD, DDHD2, PRPH, NUDT1, SEMA6A, POU3F3, TENM4, PTTG1IP, SRPRB, RGS10, APBA1, PXMP2, ITGAV, RASSF1, CEP63, CLDN5, USP46, DBF4, EBF3, CFAP298, PSMD1, ZNF154, SCRG1, KLC1, EPHB1, ARPC4, VDAC3, HID1, UFM1, UST, FEZF2, FSTL5, NPTXR, RIN2, C1orf122, SST, NUDT16, RAB3B, PEA15, PLEKHA5, SIN3B, FZD2, KIFAP3, LHX2, LIMK2, CCDC184, GPR155, KMT5C, FEZ2, RBFOX2, DRAM2, ANP32A, PNMA2, STAT5B, ACADVL, PDRG1, LMO7, CHIC2, FAM110B, ANP32E, GPR162, GOLGA8B, SNCAIP, TP53, SMARCA1, NHLH2, ADRA2A, ELP2, TPST1, GLCE, CDHR3, GALNT7, TMEM74, GAP43, CTSD, MCUR1, DAPK1, RPS7, PREX1, FLRT3, LRRC4C, S100A6, GSN, CALCOCO1, LAPTM5, MAPRE3, WDFY2, DRAXIN, S100A11, OLFM3, EML1, AKAP12, SS18, POLR3B, PFKFB3, ATP2B4, RPL7, RAI1, ARL6IP5, NDRG4, C1QA, CELF1, TOX, THOC6, STARD3, CAP2, PHLDA1, NIN, NECTIN1, NPTX1, AURKB, SEMA6D, IGBP1, KIF20B, PTPN5, APCDD1, SSRP1, NALF1, ZCCHC12, BIRC5, OBI1, UXT, KLHDC8A, PDE2A, ZYX, CDKN1B, SIGIRR, CRYBG3, NAP1L5, MAST4, UNC5C, FAM13A, PRDM6, RPL41, SLC38A1, UHRF1, AGAP1, PAK5, HSPA5, FOS, SYT3, AIF1, MRAS, BTG3, ANAPC16, EBF1, KLF7, FAM241B, PGAP4, ULK2, NIPAL3, RASSF7, EPHA4, APOO, MKI67, RPL10, MCM5, NME7, JAK1, ERBIN, MGLL, ASAH1, IGLON5, STMN3, KCNH2, FAM107A, NHSL1, TBC1D16, ERGIC1, GAS7, ABR, MTSS1, GRINA, EDIL3, RBPJ, PENK, TAC1, SCOC, MYD88, RAI2, JPH4, HES6, MPPED2, PIK3R2, SYNE1, CALB2, RGL2, YPEL3, CNTN4, LHX1, MACROH2A2, FBL, NAP1L1, GRIN2A, HMGCR, GFOD2, MYC, NBPF1, FLCN, SELENOW, AHCY, TRIM59, ACYP1, MYH7, AAGAB, PPAT, PHYHIPL, SDCBP, FGD4, HK1, ZNF703, ACAT2, HMGB1, SMARCC1, TBC1D9, COMTD1, NCKAP5L, HOXB3, CTNNBL1, CTDSP2, PEG3, GRIN1, SMARCE1, TIAM1, EEA1, GRIA3, EFHC1, FLVCR1, HIP1R, C11orf87, PDXK, PLEKHA6, TCF4, G6PC3, MEST, ALDH5A1, EPHA3, SKA2, THOC7, DOK5, ANKIB1, JCAD, PCBP3, HS3ST5, GABRG2, CANX, YIF1A, TTC9, CELSR2, DBI, RPL32, COX6A1, CDR2L, SYNGR1, FOLR2, ELMOD1, RPL19, KRAS, CCDC112, NUP93, TOM1, ACSL1, RPSA, PRICKLE2, NANOS3, RPL18, UBE2C, FASTKD5, SCN9A, WASF3, PRKRA, HPCA, POU4F2, IFT172, DCAF12, PIP4K2C, SACS, GCA, PRR11, HNRNPUL1, CXCR4, THYN1, FNDC4, DAP, MIMS2, SLC1A2, MED28, DIPK2A, MLXIP, COPG2, NEK1, SLC22A17, BAHCC1, LDHB, PIH1D1, ZFHX4, STT3B, CLVS2, WASHC3, S1PR2, TP53I11, CTTNBP2, NPY, FKBP2, BIVM, SMIM19, TSC22D3, DGKZ, GRHPR, JUP, ODF2L, FLYWCH2, GNG5, HPRT1, MAP1LC3B, EPB41L3, CPLX2, PAM, TLE3, ACSL3, HYDIN, NKIRAS1, REV3L, TMEM50B, TMEM14C, DNMT3B, CSMD3, NOTCH1, CDC42SE1, DLG5, SNCA, KCND2, PLPPR4, POLR1D, APBB2, SPATA20, PGD, TPM1, CALM1, VPS13A, CNTN3, SDC3, ALPK1, PSMA5, GFAP, GPR34, DPY19L1, PRKAG1, DECR1, CHD7, LANCL2, FANCL, RPRM, ADGRG1, FABP7, MARK1, OAZ1, RASL11B, PHYHIP, SULF2, MINPP1, UCP2, RAB8B, ZNF286A, CALU, RPL27, RHEB, PRC1, EIF4G2, TBR1, PPP1R18, AMPH, R3HDM1, KLHDC10, SPP1, FDX2, HNRNPL, MVB12B, CACNA1B, PHGDH, HOXA2, ENHO, FAM107B, PFN2, TUBA1C, CACNG4, KCNK10, REM2, CTNNA1, PCNP, SETD7, NUDT10, GNG3, TMEM98, RTL8C, SARAF, REEP5, TOMM20, FGFBP3, DUOX1, TAPBP, APOLD1, PCP4, SOX2, FBXW7, VSIR, TAF9B, RPS16, PIMREG, RUBCN, MYO16, TWF2, PPP1R17, LINGO2, CENPU, SCAND1, THBS1, SNX7, RNASEH2B, SRP9, IGSF3, TMSB15B, USB1, PELI2, RAB13, EFS, NDRG1, NOL3, MTUS1, IFI44, NSUN5, RPL17, RPL34, DNAJC15, WIPF3, PDE4B, ZC4H2, KLHL29, RAB9B, GANAB, PAICS, TSPAN3, PSME2, KCTD3, PRPSAP1, RHNO1, TSPAN2, PIGK, ZDHHC21, C9orf72, CROCC, HDDC2, PDIA6, ARNT2, CTSA, ASIC1, ZFP90, FEN1, RASSF4, IGFBP5, CLEC18B, SULT1A1, MAB21L1, AAK1, STAT3, COPA, GOLM1, SHD, IFRD1, KCNIP4, MORN4, SOX5, MRPL40, VPS13C, TMEM14A, RFNG, ZIC5, SOX9, RPS21, ABLIM1, C14orf93, RPL36, EFNB1, AKT3, NWD2, NELL2, SKIC8, RRAGA, GPR12, EPHA7, RGL1, SRRM3, RPS24, WSCD1, IGFBPL1, RPL24, SERPINB6, FRAS1, PRUNE1, FAM177A1, ZIC4, UBA3, POLR3GL, VIM, KCNK3, MAP1B, GPATCH2, STK39, RPL10A, KLHL13, MMD, CRIP2, RPS3, NEK6, KBTBD2, RRBP1, CFAP36, PLXNA3, HS3ST1, PCDH10, HMGCLL1, ALDH1L2, GLB1, CDK2AP2, ZEB2, AGRN, FRZB, PKIA, RCAN1, PDE4D, NTRK3, TMX4, SERPINI1, LY6E, ASB13, RPS5, RPL36AL, RPS23, HOXA3, NDP, H2BC21, UBE2L6, MRPS27, IER2, VOPP1, PBX4, SELENOS, SUZ12, AZIN1, SLF1, SLC1A4, PAK1, PBX1, SYNJ1, TUBB4B, GPM6B, OCLN, COX17, CARHSP1, PLXNC1, SEMA4D, P2RY12, ATP9A, HNRNPU, POR, SLC4A8, NKAIN1, CEP135, MAZ, NT5C2, TUBB3, PCDH17, TYROBP, PMM1, SPRYD7, TARBP1, EEF1A2, CFAP20, MIS18A, SLC16A1, EPHB6, ZBTB18, RALGPS1, B3GALNT1, SRM, IMPDH1, ADISSP, PLAGL1, DHRS7, MAD2L1, KCNQ2, BMERB1, CDK1, SRD5A1, MYCBP2, RALYL, NICOL1, CNTRL, PRKAR1A, HSPB1, ABHD6, CELF4, HES1, LHFPL6, HERPUD1, VKORC1, RAB6A, APMAP, B3GAT1, CISD1, CGRRF1, DCLK2, ZBTB8A, SCD, RRAGD, ZNF462, RRP1B, NUCB1, EPB41L1, RCHY1, SLC9A7, TNPO1, PDLIM5, NAB1, TTC28, NTM, RPS15A, ZDHHC9, CYSTM1, TOX3, RPS6KL1, LPIN2, ARL6IP1, NR4A2, MCRIP1, MCM3, MEIS1, RBM34, LRRN3, PIK3R1, MIS18BP1, GPT2, SLC9A6, MT3, TAGLN2, STX7, ZBTB8B, GSTM2, CAMK4, CHST10, GAS2L3, NAPG, CYB5A, CUTA, RRAGB, PPP1R2, C17orf58, SHISA4, SH3GLB1, MLF1, GDI1, COG3, AHDC1, ARRDC3, THBS3, SHISA5, GSTP1, RELL1, USP49, ARHGAP24, PTS, SLC1A3, SPOCK2, RAI14, ZEB1, SRSF12, GSE1, TPM4, MPDZ, BTG2, TPX2, ZFPM2, NEFL, STMN2, PTPRK, RHBDD2, ATP6V1H, METTL5, RPL3, CEP170B, IL6ST, MAP7D2, TBCD, TCN2, PPM1K, MIIP, PTPRG, H2AC25, CLGN, GRIP1, DYNC2I2, AKAP6, FAT3, ANKS1B, RASD1, PEPD, BCAT1, PLCE1, CLIC1, CDH7, GRIK3, TMEM151B, SPOCK1, NEFM, CA10, ADAM23, BCOR, NT5C, PPOX, GET1, PYGB, FAHD2B, PABPC1, AGTPBP1, NEGR1, CAPN1, VAV2, HNRNPC, C5orf63, NFIB, IGFBP2, PRELID3A, MROH1, EIF3F, NAP1L3, NUMA1, DUSP26, ZDHHC22, UPRT, BICD1, DUSP1, NQO2, RPL28, EPS8L1, GPC2, FBXL2, CBX6, CCDC136, DNAJC1, PCCA, CRABP1, RMND5A, NSDHL, ELAPOR2, SLIT1, NREP, NME3, UBE2E2, EIF2S3, ZNF800, ETFB, SHKBP1, NFIA, PSRC1, CNN2, DACH2, CHMP2B, PPP1R1A, BBX, ZIC3, RAB18, P2RY13, CADPS, EMX2, TSN, NHERF1, COTL1, FIG4, POU3F2, ZIC2, PLPPR1, GRIA1, FGF9, CORO7, METTL2A, MEF2C, PITHD1, CDCA7, DDAH1, WFDC2, RCN1, CYB561, KCTD12, DNER, SOBP, ID3, KCTD13, DYRK2, SDC2, MYCN, CAMKV, AP3B2, NEUROD2, HMGCS1, MYO1B, HS6ST1, TTPAL, RPL6, GUK1, CD36, ORAI2, SLC37A1, MAP3K9, NSMF, TTN, ROBO1, FAM229B, BIN1, DSEL, ERO1B, NEO1, SH3PXD2A, ATP6V1A, APC, SERINC5, IGF2BP2, RCN2, NCAM1, EEF1D, RPL15, CMC2, MGAT5, ATP6V0D1, ST6GAL2, MYO10, NACA, SNRPA, GLUL, ZNF292, HINT3, MAD2L2, IGSF9, LRRC7, RPL37A, CEP68, MELK, RUFY3, H2AZ1, DUSP14, CRYGD, GNAI2, ZGLP1, AMER2, ARGLU1, ADD3, ADGRV1, PSMG1, TANK, SPON2, PARD3, PRKACB, CCNB2, TOP2A, SCG3, CCL3, ARHGAP21, SANBR, MASP1, BHLHE22, ENC1, CDO1, DNAJC10, TCEAL6, ABHD5, SENP7, KIF1A, TSC22D2, FAIM2, GPX4, NAA60, CETN2, SDCCAG8, SPTBN1, CCDC14, ATXN7L2, ARL4A, RPS10, SMIM11, AHI1, ZFYVE21, MID1, MINDY3, TLE4, PHACTR2, HARS2, NPIPA1, RPS14, CASK, SFPQ, PTPN4, RPAIN, ESRRG, CHD9
